Source: Rummagene, which extracts columns of genes from supplementary tables. Genes are given as human symbols even where the study used another organism, and not in the table's order.

Genes (5): ATRX, STAG1, TERF1, TINF2, TPP1
Column: pbio.3000594.s002.xlsx-Fig_S2F-telomeric_DNA_in_ChIP_ATRXF_F_MEFs_Myc-POT1_Flag-HA2-TPP1
Caption: underlying numerical data and statistical analysis for each figure panel can be found in **S1 Data**  Excel spreadsheet containing, in separate sheets, the underlying numerical data and statistical analysis for each figure panel.(XLSX)  Click here for additional data file

Paper: PMC6959610
